Paper: PMC11372109
Gene lists read by software from the paper's tables and supplementary files (Rummagene). Names were converted to human gene symbols, whatever the organism studied; row order is not kept.

Column: 12276_2024_1286_MOESM1_ESM.xlsx-Sheet1-Supplementary_Table_3
Genes (716): ABCB1 ABCC1 ABRAXAS1 ACSS2 ACTG1 ACTN4 ACTR3 ACVR1 ACYP1 ADAM19 ADAM8 ADNP AFF1 AGO3 AHCYL2 AKAP11 ALDOA AMDHD2 ANAPC11 ANKRD13C ANKRD44 AP2S1 APH1B APOBEC3C APP APPL2 ARFGEF1 ARHGAP15 ARHGAP25 ARHGAP4 ARHGAP5 ARHGEF18 ARHGEF6 ARID5A ARID5B ARL15 ARL6IP5 ASH1L ATF6 ATL2 ATP11A ATP2B4 ATP5F1E ATP5IF1 ATP5MC3 ATP5ME ATP5MF ATP5MJ ATP5MK ATP5PD ATP5PO ATP8A1 ATP8B2 ATRX ATXN10 AUH B2M BABAM2 BACC1 BANF1 BATF3 BBLN BCAS3 BCAS4 BCL11B BCL2 BCL2L14 BEST1 BIRC6 BLOC1S1 BLTP3B BOLA3 BRAF BRD10 BRWD1 BRWD3 CAB39 CALD1 CALM2 CALM3 CAMK1D CAPZA1 CARD11 CARHSP1 CARNMT1 CBL CCL4L2 CCR4 CD151 CD28 CD68 CD69 CD7 CDC42SE2 CDK1 CDKN2AIP CDR2 CEP85L CEP95 CERT1 CFAP44 CFL1 CHD2 CHST11 CLASP1 CLIP4 CMTM7 CNN2 CNOT6L COG2 COMMD6 COP1 CORO1B COX17 COX20 COX5A COX6A1 COX6C COX7A2 COX7B COX7C COX8A COXFA4 CPNE2 CRIPT CSGALNACT1 CSNK1G2 CTNNB1 CUL4B CUL5 CXCR4 CYLD DBI DBNDD2 DDI2 DDT DDX17 DDX3X DDX42 DDX6 DEK DENND1C DGKH DICER1 DIP2B DIXDC1 DMXL1 DNAAF9 DNHD1 DOCK10 DOCK9 DPP4 DTNB DTNBP1 DYNLRB1 DYRK2 ECPAS EDEM1 EDF1 EFR3A EHD1 EIF1 EIF2S2 EIF2S3 EIF3E EIF4A1 EIF4B EIF4G2 ELMO1 ELOB EMB ENY2 EPAS1 EPB41 EPC2 EPSTI1 ERAP2 ERBIN ERC1 ERGIC1 ESYT1 ETNK1 ETV6 EVA1C EXOC4 FAAH2 FAM117B FAM13B FAM169A FAM53C FAM89B FARS2 FAS FBRSL1 FBXO11 FBXO32 FBXO33 FCMR FEM1C FLI1 FLOT1 FNDC3A FOS FOSB FRMD4A FRYL FTH1 FTL FURIN FXYD7 FYN GANAB GAPDH GBP1 GCLC GIGYF1 GIMAP1 GIMAP4 GIMAP5 GIMAP6 GIMAP7 GIMAP8 GLG1 GLUL GNA13 GNRH2 GPD2 GPR155 GPR183 GPRIN3 GPX4 GRK5 GSTK1 GSTO1 GSTP1 GTF2I GYPC H1-10 H1-4 H2AC14 H2AC20 H2AZ2 H3-3B H3C3 H4C11 H4C3 H4C5 H4C6 HAPLN3 HCST HELB HERC4 HERC5 HIF1A HLA-A HLA-E HMGN1 HMGN2 HNRNPLL HUWE1 IFI44L IFI6 IFITM2 IFNGR1 IFT38 IGF2R IKZF1 IL17F IL32 IL4R IL6R IL6ST IL7R IL9 IMMP2L IMPDH2 INTS6L IQGAP2 IQSEC1 IRF1 IRF4 ISYNA1 ITGA6 ITPR2 JAK1 JAK3 JARID2 JAZF1 JUND KANSL1 KDM3A KDM3B KDM4C KDM6A KDM7A KIAA0319L KIF1B KLF12 KLF13 KLF3 KLF7 KLHL5 KMT2A LAPTM5 LATS1 LDHA LEMD3 LGALS3BP LIMA1 LIME1 LMAN1 LMBR1 LPAR2 LRBA LRIG1 LRRFIP1 LSM3 LSM5 LSR LTA LY96 MACF1 MAL MAML2 MAN2A1 MAP3K1 MAP3K2 MAPK8IP3 MARF1 MAST4 MBD5 MBNL1 MBP MED13L METAP2 METTL13 METTL2B METTL8 MFHAS1 MGAT5 MGST2 MIDEAS MIDN MITD1 MORC3 MRI1 MRPL23 MRPL37 MSL2 MT-ATP8 MT-CO1 MT-CO2 MT-ND3 MT-ND4L MT2A MTAP MTDH MVP MX1 MXI1 MYADM MYCBP2 MYH9 MYO5A MYO9B MYSM1 MZT2B NAA38 NAA50 NAPRT NCOA3 NCOR2 NDUFA1 NDUFA11 NDUFA12 NDUFA3 NDUFB1 NDUFB2 NDUFB3 NDUFB5 NDUFB6 NDUFB7 NDUFS5 NENF NFRKB NHP2 NME3 NOP53 NSD3 NUP98 NUSAP1 ODF2L ORC2 OSBP2 OST4 OXNAD1 PACS1 PAG1 PAK2 PALM2AKAP2 PAM PAN3 PARP12 PATJ PBXIP1 PCBP3 PCGF5 PCMTD2 PDCD5 PDCD6IP PDE4D PDIA6 PDSS2 PELI1 PET100 PGAM1 PGAP1 PHF10 PHF11 PHF21A PHLDA1 PHLPP1 PIAS1 PIAS2 PICALM PIGN PIK3C2B PIK3CB PIK3IP1 PIKFYVE PIP4K2A PITPNC1 PLCD1 PML POGLUT1 POLM POLR2L PPA1 PPP1CB PPP1CC PPP2CB PPP3R1 PRKCE PRKCH PRORP PRRC2C PSMA2 PSMB2 PSMB4 PSMC3 PSME1 PSPC1 PTGR3 PTMA PTPN1 PTPN22 PTPRC PTTG1 QSER1 RAB10 RAB3GAP1 RAB6A RABGAP1 RAD51B RALGAPA1 RALGAPB RAN RAP1A RAPGEF6 RASA1 RASA3 RASAL3 RASGRP1 RBFOX2 RBIS RBM12 RBM26 RELCH REV3L RFLNB RFX3 RGS10 RHBDD1 RICTOR RIPOR2 RLF RMP64 RNF157 RNF19A RNF2 ROMO1 RORC RPA3 RPL13A RPL21 RPL22 RPL23A RPL27A RPL31 RPL35 RPL36 RPL37 RPL41 RPL6 RPLP0 RPLP2 RPS10 RPS11 RPS15 RPS16 RPS2 RPS20 RPS21 RPS23 RPS24 RPS26 RPS27 RPS27L RPS28 RPS29 RPS3A RRM2 RTRAF SAMD9L SAMSN1 SARAF SATB1 SBNO1 SBNO2 SCAI SCAMP1 SEC14L1 SEC24B SECTM1 SELENOF SELPLG SENP1 SEPTIN6 SERINC5 SESN3 SETD2 SETDB1 SETX SH3YL1 SIDT1 SKIC3 SLC11A2 SLC15A4 SLC19A1 SLC25A16 SLC25A24 SLC25A3 SLC25A5 SLC33A1 SLC35F1 SLC36A4 SLC37A3 SLC38A1 SLC44A2 SLC9A7 SLC9B2 SLFN12L SMAD2 SMAP2 SMCHD1 SMG1 SMG7 SNF8 SNRPD1 SNRPD2 SNRPF SNRPG SNRPN SNX14 SNX20 SNX29 SOAT1 SOCS3 SORL1 SP100 SPEF2 SPINT2 SPOCK2 SPSB1 SPTBN1 SRI SRP14 SRSF1 ST3GAL1 ST6GAL1 STAMBPL1 STAT3 STAT5B STAT6 STING1 STK38 STMN1 STOM STRIP2 STT3B STX16 SUSD3 SUSD6 SYNE1 SYNE3 TAB2 TAB3 TAF4B TAGAP TAGLN2 TAPT1 TARBP1 TBC1D14 TBC1D22A TBL1XR1 TCF12 TCF20 TENT2 TET2 TEX14 THADA TIAM1 TK1 TLK1 TLN1 TMA7 TMC8 TMEM106C TMEM123 TMEM135 TMEM140 TMEM156 TMEM258 TMEM43 TMEM63A TMEM65 TMEM71 TMPO TMSB10 TNF TNFRSF4 TNFRSF8 TNFSF10 TNFSF8 TNIK TNKS2 TNRC6B TOMM5 TOP2B TPP1 TRA2B TRAF5 TRERF1 TRIM24 TRIM38 TSC22D2 TSHZ2 TUBA1B TUBB TXK TXN TYMS UBE2I UBE2Q2 UBE2T UBL3 UBL5 UGGT1 UNC13D UQCR10 UQCR11 UQCRHL UQCRQ USP24 USP38 USP47 USP9X VAMP4 VIM VPS13B VPS51 VPS8 WAC WDFY1 WDFY2 WDR59 WDR82 WWP1 XKR6 XRCC5 XRN1 YBX1 YPEL2 YTHDF3 ZAP70 ZBTB1 ZBTB11 ZBTB20 ZC3H18 ZC3H3 ZC3HAV1 ZDHHC20 ZEB1 ZFP36L2 ZFP64 ZFR ZKSCAN8 ZMYND11 ZNF236 ZNF292 ZNF33B ZNF438 ZNF592 ZNF609 ZNF862 ZNRF1
